Paper: PMC5034529
Source: Rummagene, which extracts columns of genes from supplementary tables. Genes are given as human symbols even where the study used another organism, and not in the table's order.

Column: 12964_2016_146_MOESM8_ESM.docx-0-Symbol
Genes (41): ABL1, ACACB, ADAM17, ADCYAP1R1, AKT1, AKT2, AKT3, ALPL, AP2A1, AP2A2, AP2B1, AP2M1, AP2S1, APC, ARHGDIA, ARHGDIB, ARTN, ATF4, BAD, BAX, BCL2, BCL2L1, BCL2L11, BDNF, BMP2, BRAF, CALM1, CALM2, CALM3, CALML3, CALML5, CALML6, CAMK1, CAMK2A, CAMK2B, CAMK2D, CAMK2G, CAMK4, CASP3, CBLN1, CCKAR

Column: 12964_2016_146_MOESM8_ESM.docx-0-Symbol_1
Genes (41): CCND1, CD40, CDC42, CDH2, CDK5, CDK5R1, CDKL5, CFL1, CLTA, CLTC, CNR1, CNTF, CNTFR, CREB1, CREB3, CREB3L4, CRH, CRHBP, CRHR1, CRHR2, CRK, CRKL, CRTC1, CSDE1, CSK, CSNK2A1, CTNNB1, CX3CR1, CXCR4, CYFIP1, DLG1, DNAJA3, DNAL4, DNM1, DNM2, DOCK1, DOCK3, DOK5, DPYSL2, DYNLT1, EEF2

Column: 12964_2016_146_MOESM8_ESM.docx-0-Symbol_2
Genes (41): EGR1, EGR2, EHD4, EIF2S1, EIF2S2, EIF4E, EIF4EBP1, ELK1, ELMO1, FAIM, FAS, FASLG, FGF2, FGF9, FGFR1, FOS, FOXO3, FRS2, FRS3, FUS, FYN, GAB1, GAB2, GABRB3, GALR1, GALR2, GDNF, GFRA1, GFRA2, GFRA3, GIPC1, GMFB, GMFG, GRB2, GRIA1, GRIA2, GRIA3, GRIN1, GRIN2B, GRIP1, RACK1

Column: 12964_2016_146_MOESM8_ESM.docx-0-Symbol_3
Genes (41): GRPR, GSK3B, HCRT, HRAS, HSPB1, IGF2BP1, IKBKB, IL10, IL10RA, IL1B, IL1R1, IL6, IL6R, IL6ST, IRAK1, IRAK2, IRAK3, IRAK4, IRS1, IRS2, IRS4, ITPR1, ITPR2, ITPR3, JAK2, JUN, KCNA3, KCNN2, KIDINS220, KRAS, KSR1, LIF, LIFR, LINGO1, MAGED1, MAP2K1, MAP2K2, MAP2K5, MAP2K7, MAP3K1, MAP3K2

Column: 12964_2016_146_MOESM8_ESM.docx-0-Symbol_4
Genes (40): BEX3, MAP3K3, MAP3K5, MAPK1, MAPK10, MAPK11, MAPK12, MAPK13, MAPK14, MAPK3, MAPK7, MAPK8, MAPK9, MAPKAPK2, MAPT, MARCKS, MATK, MC2R, MCF2L, MEF2A, MEF2C, MRAS, MT3, MTOR, MYC, NCAM1, NCF2, NCK1, NCK2, NEDD4L, NELL1, NF1, NFATC4, NFKB1, NFKBIA, NFKBIB, NFKBIE, NGF, NGFR, NPFF

Column: 12964_2016_146_MOESM8_ESM.docx-0-Symbol_5
Genes (41): NPFFR2, NPY, NPY1R, NPY2R, NR1I2, NRAS, NRG1, NRG2, NRG4, NSF, NTF3, NTF4, NTRK1, NTRK2, NTRK3, NTSR1, PAK1, PDK1, PDPK1, PIK3CA, PIK3CB, PIK3CD, PIK3CG, PIK3R1, PIK3R2, PIK3R3, PIK3R4, PIK3R5, PLCG1, PLCG2, PNOC, PPP2CA, PRDM4, PRKAA1, PRKAA2, PRKCD, PRKCI, PRKCZ, PSEN1, PSPN, PTGER2

Column: 12964_2016_146_MOESM8_ESM.docx-0-Symbol_6
Genes (39): PTK2B, PTPN11, PTPRF, RAB3A, RAC1, RAF1, RANBP9, RAP1A, RAP1B, RAPGEF1, RASA1, RASGRF1, RELA, RGS19, RHOA, RHOG, RIPK2, RIT1, RIT2, RPS6, RPS6KA1, RPS6KA2, RPS6KA3, RPS6KA4, RPS6KA5, RPS6KA6, RPS6KB1, RRAS, RRAS2, SH2B1, SH2B2, SH2B3, SH3GL2, SHC1, SHC2, SHC3, SHC4, SIRPA, SORT1

Column: 12964_2016_146_MOESM8_ESM.docx-0-Symbol_7
Genes (35): SOS1, SOS2, SPP1, SQSTM1, SRC, STAT1, STAT2, STAT3, STAT4, STAT5A, STAT5B, SYN1, TACR1, TFG, TGFA, TGFB1, TIAM1, TP53, TP73, TRAF6, TRO, TSC2, UCN, VAV2, VAV3, VGF, YBX1, YWHAB, YWHAE, YWHAG, YWHAH, YWHAQ, YWHAZ, ZFP91, ZNF274

Column: 12964_2016_Article_146.nxml--Upregulated
Caption: level of 320 genes involved in, or regulated by, neurotrophin signaling were analyzed in NGN3+/CD**1**  Transcriptome analysis of neurotrophin signaling in cultured human exocrine tissueSymbolEIF4EBP1MYCSHC1RGS19IL6RMAP2K7GNB2L1CDK5R1PIK3R3HSPB1RPS6EGR2
Genes (39): AKT3, BCL2, BEX3, CALM2, CCND1, CNR1, DNAL4, DNM2, DOCK3, DOK5, DPYSL2, DYNLT1, FGF9, FYN, GAB1, GABRB3, HRAS, IRAK2, IRS2, ITPR3, MAP3K1, MAPK10, MT3, NCF2, NCK1, NCK2, NFKBIE, NPY1R, PIK3CD, PIK3R1, PLCG2, PRKCZ, RIT1, RPS6KA5, SHC4, SIRPA, SPP1, TGFA, TRO

Column: 12964_2016_Article_146.nxml--Unnamed_2
Genes (42): AP2A1, ARHGDIB, ATF4, CBLN1, CRTC1, CX3CR1, EEF2, ELMO1, FGF2, FGFR1, GDNF, GFRA1, GMFG, GRIA3, GRPR, IL10RA, IL6, IRAK3, JAK2, KCNN2, KRAS, KSR1, LIFR, LINGO1, MAP2K2, MAP3K5, MAPK11, MAPT, MEF2C, NELL1, NPFFR2, NRG4, PIK3CG, PTGER2, RAB3A, RPS6KA6, SH2B3, SH3GL2, STAT5A, STAT5B, TGFB1, UCN

Column: 12964_2016_Article_146.nxml--Unnamed_4
Genes (12): CDK5R1, EGR2, EIF4EBP1, HSPB1, IL6R, MAP2K7, MYC, PIK3R3, RACK1, RGS19, RPS6, SHC1
